Paper: PMC10970572
Source: Rummagene, which extracts columns of genes from supplementary tables. Genes are given as human symbols even where the study used another organism, and not in the table's order.

Column: ijms-25-03199.nxml-Table_3-Genes
Genes (7): ACTB CLDN1 IL10 IL1B OCLN TJP1 TNF
